Paper: PMC12527240
Source: Rummagene, which extracts columns of genes from supplementary tables. Genes are given as human symbols even where the study used another organism, and not in the table's order.

Column: suppl_table_s2_(1)_ioaf113.docx-0-Gene
Genes (10): PLK1, POLH, DRAM1, XPC, AEN, BTG2, PCNA, KITLG, BAX, PRKAB1
